Gene lists read by software from the paper's tables and supplementary files (Rummagene). Names were converted to human gene symbols, whatever the organism studied; row order is not kept.

Genes (15): ASCC3, CELF1, CNOT3, CTR9, HIGD1A, LACTB, LETM1, PALS1, PCBP1, RPS23, SCG3, SFT2D1, SRP68, UBE2K, UTS2
Column: 44319_2026_936_MOESM2_ESM.xlsx-Final_hits-Unnamed_0; 44319_2026_936_MOESM2_ESM.xlsx-peptides_from_final_hit-Unnamed_21; 44319_2026_936_MOESM2_ESM.xlsx-peptides_simple-Unnamed_5

Genes (14): ASCC3, CELF1, CNOT3, CTR9, LACTB, LETM1, PALS1, PCBP1, RPS23, SCG3, SFT2D1, SRP68, UBE2K, UTS2
Column: 44319_2026_936_MOESM2_ESM.xlsx-Analysis-Unnamed_0

Genes (7): LACTB, LETM1, PALS1, PCBP1, RPS23, SCG3, UTS2
Column: 44319_2026_936_MOESM2_ESM.xlsx-Analysis-Unnamed_21

Genes (1463): A2M, A2ML1, ABCD3, ABCE1, ABCF1, ABCF2, ABHD11, ACAA2, ACBD5, ACIN1, ACLY, ACOT9, ACSF3, ACSL3, ACTB, ACTG1, ACTN1, ACTN4, ACTR3, ADAR, ADD1, ADD3, ADNP, AFAP1, AFG3L2, AGAP1, AGAP3, AGK, AGO1, AGO2, AHCTF1, AHNAK, AHSA1, AIFM1, AIMP1, AIMP2, AKAP1, AKAP9, ALDH18A1, ALDH3A2, ALDOA, ALDOB, ALDOC, ALOX12B, ALOXE3, ALYREF, ANAPC1, ANAPC4, ANAPC7, ANK1, ANK3, ANKRD26, ANKRD35, ANLN, ANP32B, ANXA1, ANXA6, ANXA7, AP1B1, AP1G1, AP1M2, AP2A1, AP2A2, AP2B1, AP2M1, AP2S1, APC, APOA1, APOD, ARAF, ARCN1, ARG1, ARHGAP1, ARHGAP10, ARHGAP21, ARHGAP39, ARHGEF1, ARHGEF12, ARHGEF17, ARHGEF2, ARHGEF7, ARID3A, ARL6IP4, ARPC3, ASAH1, ASCC2, ASCC3, ASPH, ASPRV1, ASS1, ATAD1, ATAD2, ATAD3A, ATAD3B, ATP1B3, ATP2A1, ATP5F1A, ATP5F1B, ATP5F1C, ATP5MF, ATP5MK, ATP5PO, ATP6V0A1, ATP6V0C, ATP6V1A, ATXN2, ATXN2L, AZGP1, B3GALT6, B3GAT3, BAG3, BAG5, BAG6, BAIAP2, BAIAP2L1, BANF1, BAZ1B, BCKDK, BCLAF1, BDH1, BLMH, BRI3BP, BSG, BTAF1, BTBD10, BTF3, C12orf57, C1QBP, C1R, C2CD5, C3, C5, C8orf33, CABLES1, CACYBP, CAD, CALML3, CALML5, CALR, CALU, CAMK2D, CAMK2G, CAMSAP2, CAND1, CANX, CAPN1, CAPRIN1, CAPZA1, CAPZA2, CAPZB, CARM1, CASC3, CASK, CASP14, CASQ1, CAT, CBX3, CBX5, CCDC152, CCDC51, CCNY, CCP110, CCT2, CCT3, CCT4, CCT5, CCT6A, CCT7, CCT8, CD59, CDA, CDC27, CDC42, CDC42BPB, CDC42BPG, CDC42EP1, CDC5L, CDH1, CDIPT, CDK1, CDK5, CDK5RAP2, CDKAL1, CDSN, CENPE, CEP131, CEP170, CEP170B, CEP350, CEP43, CEP55, CEP68, CEP97, CEPT1, CETN2, CFAP47, CFL1, CGN, CHCHD3, CHD4, CHERP, CHLSN, CHMP1A, CHMP3, CHMP4B, CHMP5, CHPF, CHPF2, CHSY1, CHTOP, CIT, CKAP4, CKAP5, CKMT1A, CLASP1, CLDN3, CLDN7, CLIC1, CLK3, CLPB, CLPX, CLTA, CLTB, CLTC, CLU, CNBP, CNFN, CNN2, CNOT1, CNOT12, CNOT3, CNOT7, CNOT9, CNP, COBL, COLGALT1, COMMD3, COPA, COPB1, COPB2, COPE, COQ8A, CORO1A, CORO1C, COX11, COX4I1, COX5B, COX6B1, COX6C, COX7A2, COXFA4, CPA1, CPA4, CPS1, CPSF6, CPT1A, CREB3L4, CREG1, CRIP2, CRYBG1, CSDE1, CSE1L, CSRP1, CST1, CST4, CST6, CSTA, CSTB, CSTF1, CSTF3, CTCF, CTNNA1, CTNNA2, CTNNB1, CTNND1, CTSA, CTSB, CTSD, CTSG, CTSV, CUX2, CYC1, DAAM1, DAP3, DARS1, DARS2, DAXX, DBN1, DBT, DCAF7, DCD, DCP1A, DCP2, DDRGK1, DDX1, DDX17, DDX20, DDX21, DDX23, DDX28, DDX5, DDX50, DDX6, DECR1, DGKE, DHCR24, DHCR7, DHRS7B, DHX15, DHX30, DHX36, DHX38, DHX57, DHX9, DIABLO, DIAPH1, DIDO1, DLG1, DLG5, DNAH6, DNAJA1, DNAJA2, DNAJA3, DNAJB11, DNAJB12, DNAJC1, DNAJC10, DNAJC11, DNAJC13, DNAJC19, DNAJC2, DNAJC9, DNM1L, DNMT1, DOCK6, DOCK7, DOCK8, DPM1, DPY30, DRG1, DSC1, DSC3, DSG1, DSG2, DSP, DST, DSTN, DYNC1H1, DYNLL1, DYNLL2, EARS2, ECM1, EDC3, EDC4, EEF1B2, EEF1D, EEF1E1, EEF1G, EEF2, EFR3A, EFTUD2, EIF2AK2, EIF2B2, EIF2S1, EIF3A, EIF3B, EIF3D, EIF3E, EIF3F, EIF3K, EIF3L, EIF4A1, EIF4A3, EIF4E, EIF4E2, EIF4G1, EIF4G3, EIF5B, EIF6, ELANE, ELAVL1, ELOC, ELOVL5, EMD, ENDOG, ENO1, EPB41L4B, EPB41L5, EPPK1, EPRS1, EPS15L1, ERBIN, ERGIC1, ERH, ESRP1, EWSR1, EXD2, EXOC1, EXOC2, EXOC4, EXOC5, EXOC7, EXOSC4, EZR, FABP5, FAF2, FAM120A, FAM120C, FAM50A, FAM91A1, FAR1, FARSA, FASN, FASTKD2, FASTKD4, FAU, FBL, FGA, FGB, FGG, FHOD1, FIBP, FLII, FLNA, FLNB, FLOT1, FLOT2, FMN1, FMR1, FN1, FRYL, FTSJ3, FUBP3, FUS, FXR1, FXR2, FYCO1, G3BP1, G3BP2, GAK, GAPDH, GART, GATA3, GCN1, GDPD3, GEMIN2, GEMIN4, GEMIN6, GEMIN7, GEMIN8, GFPT1, GGA2, GGCT, GGH, GID8, GIGYF2, GIPC1, GIT1, GLE1, GLG1, GLYR1, GM2A, GNA13, GNAI3, GNAS, GNB1, GNB2, GNG10, GNG12, GNL3L, GOLGA2, GOLGA4, GOLGA7, GOLGB1, GOLIM4, GOLPH3, GOSR1, GOSR2, GPD2, GRIPAP1, GRN, GRSF1, GRWD1, GSDMA, GSTP1, GTF2E1, GTF2E2, GTF2I, GTF3C1, GTF3C3, GTF3C5, GTPBP1, GTPBP4, GTPBP6, GUCY1A2, H1-0, H1-2, H1-5, H3C15, H4C1, HABP4, HACD3, HACL2, HADHA, HADHB, HAL, HARS2, HAX1, HBA1, HBB, HCCS, HDAC1, HDAC2, HDHD5, HDLBP, HEATR6, HELZ, HELZ2, HERC2, HEXB, HIGD2A, HIP1, HLTF, HMG20A, HMGA1, HMGB1, HMGB2, HMMR, HNRNPA0, HNRNPA2B1, HNRNPA3, HNRNPAB, HNRNPD, HNRNPDL, HNRNPF, HNRNPH1, HNRNPH2, HNRNPH3, HNRNPK, HNRNPL, HNRNPLL, HNRNPM, HNRNPR, HNRNPU, HNRNPUL1, HNRNPUL2, HOMER3, HOOK2, HP, HRG, HS2ST1, HSBP1, HSD17B10, HSD17B12, HSD17B4, HSP90AA1, HSP90AB1, HSP90B1, HSPA5, HSPA8, HSPA9, HSPB1, HSPB8, HSPD1, HSPE1, HTRA2, IARS1, IARS2, IBTK, IDE, IDH2, IGF2BP2, IGF2BP3, IL36G, ILF2, ILF3, ILK, IMMT, IMPDH2, INF2, INTS7, IPO4, IPO5, IPO9, IQGAP1, IQGAP3, ITPK1, ITPR3, JPH1, JUP, KANK2, KARS1, KCTD20, KEAP1, KHDRBS1, KIAA1217, KIF11, KIF14, KIF20B, KIF23, KIF2A, KIF4A, KLK7, KPLCE, KPNA2, KPNB1, KPRP, KRT18, KRT6B, KTN1, LACTB, LAMTOR1, LAMTOR3, LAMTOR5, LARP1, LARP1B, LARP4, LARP4B, LASP1, LCN2, LCP1, LDHA, LEMD2, LETM1, LGALS3, LGALS7, LGMN, LIMA1, LIN7C, LLGL2, LLPH, LMNA, LMNB1, LMNB2, LONP1, LORICRIN, LRCH1, LRCH3, LRCH4, LRPPRC, LRRC59, LRRC8A, LRSAM1, LSG1, LSM1, LSM12, LSM14B, LSM4, LSM5, LSM8, LSR, LTF, LUC7L, LUC7L2, LUZP1, LYZ, LZTS2, MACO1, MACROH2A1, MAGED2, MAN1B1, MAN2A1, MAP2K3, MAP2K7, MAP4, MAP7, MAP7D1, MARK2, MARK3, MARS1, MASP1, MAT2A, MATR3, MBTPS1, MCAT, MCCC1, MCCC2, MCM3, MCM5, MCM7, MCRIP1, MDH2, MED12, MEST, METTL13, MFF, MGAT1, MGAT2, MGP, MGST3, MIB1, MICOS13, MICU2, MIF, MIOS, MISP, MKI67, MKRN2, MLF2, MLPH, MMP9, MOGS, MOSPD2, MOV10, MPO, MPP7, MPRIP, MRM1, MRM3, MRPL11, MRPL12, MRPL14, MRPL15, MRPL16, MRPL24, MRPL28, MRPL38, MRPL4, MRPL41, MRPL47, MRPL49, MRPL50, MRPL54, MRPS12, MRPS14, MRPS16, MRPS17, MRPS18B, MRPS18C, MRPS22, MRPS23, MRPS25, MRPS26, MRPS27, MRPS28, MRPS31, MRPS34, MRPS35, MRPS5, MRPS7, MRPS9, MRS2, MRTO4, MSH2, MSH6, MSI2, MT-CO2, MTCH2, MTCL2, MTDH, MTHFD1, MTPAP, MUC1, MYADM, MYCBP, MYEF2, MYH1, MYH10, MYH13, MYH14, MYH2, MYH4, MYH9, MYL1, MYL11, MYL6, MYL6B, MYO18A, MYO19, MYO1B, MYO1C, MYO1D, MYO5A, MYO5B, MYO5C, MYO6, MZT1, N4BP3, NACA, NAMPT, NAP1L1, NAT10, NCAPD2, NCAPG, NCAPH, NCCRP1, NCKAP1, NCOR1, NDUFA13, NDUFA8, NDUFB10, NDUFS2, NDUFS3, NEBL, NEDD1, NEK1, NEURL4, NF1, NFATC2, NFXL1, NHERF2, NHSL3, NIPSNAP1, NIPSNAP2, NMD3, NOB1, NONO, NOP16, NOP56, NOP58, NPM1, NPM3, NSUN4, NUBP2, NUCLEOLIN, NUDT21, NUFIP2, NUMA1, NUMB, NUP133, NUP160, NUP205, NUP214, NUP62, NUP93, NUS1, NXF1, OCLN, OPA1, OSBPL5, OSBPL8, OSTC, OXA1L, P4HB, PABPC1, PABPC4, PACS1, PACSIN3, PAICS, PAIP2, PAK2, PALS1, PAM16, PARD3, PARD6B, PARL, PARP1, PATJ, PCBP1, PCBP2, PCM1, PCMT1, PCNT, PDCD6IP, PDE4DIP, PDF, PDIA3, PDIA4, PDIA6, PDLIM5, PDLIM7, PDRG1, PDS5B, PDXDC1, PDZD11, PDZD8, PERP, PEX1, PEX12, PEX13, PEX14, PFKL, PFKM, PFKP, PFN1, PGAM5, PGK1, PHB1, PHB2, PHF6, PHGDH, PHTF2, PI4KA, PIGR, PIP, PIP4P1, PIR, PISD, PKM, PKP1, PKP2, PKP3, PKP4, PLBD1, PLCH1, PLEC, PLEKHA5, PLEKHA6, PLEKHA7, PLEKHG3, PLK1, PLOD3, PLS3, PMVK, PNN, PNP, PNPLA6, POF1B, POLR1C, POLR2B, POLR2L, POLRMT, PON1, PON3, POP7, POTEF, PPFIA1, PPFIBP1, PPIA, PPIB, PPP1CA, PPP1CB, PPP1CC, PPP1R12A, PPP1R9B, PPP2R1A, PRC1, PRDX1, PRDX2, PRDX3, PRDX4, PREB, PREX1, PRKACG, PRKAR2A, PRKAR2B, PRKCD, PRKCI, PRKDC, PRKRA, PRMT5, PRORP, PRPF19, PRPF4, PRPF6, PRPF8, PRR11, PRR4, PRRC2A, PRRC2B, PRRC2C, PRTN3, PSAP, PSMA3, PSMA4, PSMA5, PSMA6, PSMB1, PSMB6, PSMC6, PSMD5, PSME3, PSPC1, PTBP1, PTBP3, PTCD1, PTCD3, PTDSS1, PTGES2, PTMA, PTPMT1, PTPN23, PTRH2, PUF60, PUM1, PUM2, PURA, PURB, PXMP4, PXN, PYCR1, PYCR2, PYCR3, QARS1, QPCTL, R3HDM1, RAB11FIP1, RAB35, RAB7A, RACGAP1, RACK1, RAD21, RAE1, RAF1, RAI1, RAI14, RALGAPA1, RALGAPB, RALY, RAN, RANBP2, RANGAP1, RAP2B, RAP2C, RARS1, RBBP4, RBBP7, RBFA, RBM14, RBM27, RBM28, RBM33, RBM39, RBM8A, RC3H1, RCC2, RCN1, RCN2, RDX, RFC2, RFC3, RFC4, RHBDD2, RHOG, RIDA, RIF1, RMDN3, RMND1, RNASE3, RNF214, RNH1, RNPS1, RP2, RPA1, RPL10, RPL10A, RPL11, RPL12, RPL13, RPL13A, RPL14, RPL15, RPL17, RPL18, RPL18A, RPL19, RPL21, RPL22, RPL22L1, RPL23, RPL23A, RPL24, RPL26, RPL26L1, RPL27, RPL27A, RPL28, RPL29, RPL3, RPL30, RPL31, RPL32, RPL34, RPL35, RPL35A, RPL36, RPL36AL, RPL37A, RPL38, RPL4, RPL5, RPL6, RPL7, RPL7A, RPL8, RPL9, RPLP1, RPLP2, RPN1, RPN2, RPP25L, RPS11, RPS12, RPS13, RPS14, RPS15, RPS15A, RPS16, RPS17, RPS18, RPS19, RPS2, RPS20, RPS21, RPS23, RPS24, RPS25, RPS27, RPS27L, RPS28, RPS29, RPS3, RPS3A, RPS4X, RPS5, RPS6, RPS6KA1, RPS7, RPS8, RPS9, RRBP1, RRS1, RSL1D1, RSU1, RTCB, RTKN2, RTRAF, RUVBL1, RUVBL2, S100A10, S100A11, S100A14, S100A16, S100A2, S100A7, S100A8, S100A9, SACK1B, SACK1H, SAFB, SAMM50, SAP18, SART1, SBSN, SCD, SCFD1, SCGB1D2, SCGB2A1, SCO2, SCOC, SCRIB, SDCBP, SDF2L1, SDR9C7, SEC13, SEC16A, SEC22B, SEC23A, SEC23B, SEC24B, SEC61A1, SEC61B, SEC63, SECISBP2, SECISBP2L, SEMA3C, SEPTIN10, SEPTIN11, SEPTIN2, SEPTIN3, SEPTIN5, SEPTIN7, SEPTIN8, SEPTIN9, SERBP1, SERPINA1, SERPINA12, SERPINB12, SERPINB3, SERPINB5, SERPINH1, SF3A1, SF3A2, SF3A3, SF3B1, SF3B2, SF3B3, SF3B4, SF3B6, SFPQ, SFXN4, SGPL1, SHANK2, SHMT2, SHROOM2, SHROOM3, SIPA1L1, SIPA1L3, SKIC2, SKIC3, SKIC8, SKP1, SLAIN2, SLC25A1, SLC25A10, SLC25A11, SLC25A13, SLC25A15, SLC25A17, SLC25A22, SLC25A29, SLC25A3, SLC25A4, SLC25A5, SLC25A6, SLC27A2, SLC27A4, SLC35E1, SLC3A2, SLC4A7, SLIRP, SLMAP, SLPI, SMARCA5, SMARCC1, SMC1A, SMC2, SMC3, SMG6, SMN1, SMPDL3B, SMR3B, SMU1, SNAP23, SNRNP200, SNRPA, SNRPA1, SNRPC, SNRPD2, SNRPD3, SNRPE, SNTB2, SNW1, SOD1, SON, SPATS2, SPECC1, SPECC1L, SPICE1, SPRR1A, SPRR1B, SPRR2G, SPTAN1, SPTBN1, SPTBN2, SPTLC1, SQOR, SREBF1, SRP9, SRPK1, SRPK2, SRPRB, SRRM1, SRRM2, SRSF1, SRSF3, SRSF5, SRSF6, SRSF7, SRSF9, SSBP1, SSR1, SSR3, SSR4, SSRP1, STATH, STAU1, STAU2, STOM, STOML2, STRAP, STRN, STX5, SUB1, SUCLG1, SUN1, SUN2, SUPT16H, SURF4, SVIL, SYNCRIP, SYNE2, SYPL1, TADA1, TAMM41, TANC1, TAOK1, TAOK2, TARBP2, TARDBP, TBC1D10A, TBC1D2B, TBC1D4, TBL2, TCF25, TCP1, TDRD1, TDRD3, TECR, TENM3, TES, TF, TFAM, TFRC, TGM1, TGM3, THEM6, THOC2, THRAP3, THSD4, TIMM13, TIMM17B, TIMM21, TIMM23, TIMM29, TIMM50, TIMM8A, TJP1, TJP2, TJP3, TK1, TKT, TLN1, TMCO1, TMED10, TMEM131, TMEM33, TMOD3, TMPO, TNK1, TNNC2, TNNT3, TNPO1, TNRC6A, TNS3, TOMM20, TOMM40, TOP1, TOP2A, TOP2B, TOP3B, TPD52L2, TPI1, TPM1, TPM3, TRA2B, TRABD, TRAF2, TRAF4, TRAM1, TRAP1, TRIM21, TRIM23, TRIM25, TRIM26, TRIM28, TRIM3, TRIM32, TRIM56, TRIP12, TRIP4, TRIP6, TRMT10C, TRMT61B, TRPM4, TRPM7, TSEN2, TSFM, TSLIG3A, TSPYL5, TTC13, TTC17, TTF2, TTR, TUBA1B, TUBA1C, TUBA4A, TUBB, TUBB4B, TUBB6, TUBB8, TUBGCP2, TUBGCP3, TUBGCP4, TUFM, TWNK, TXN, TYMP, U2AF2, UACA, UBA5, UBA52, UBAP2L, UBE2N, UBE2Z, UBR4, UBTF, UFL1, UFM1, UNC45A, UNK, UPF1, UPF2, UQCRC1, UQCRC2, UQCRH, URI1, USP10, USP14, USP30, USP54, UTRN, UXS1, VANGL1, VAPA, VAPB, VCAN, VCP, VDAC1, VDAC2, VIM, VPS4A, VPS4B, VRK2, VTA1, VTI1B, WDCP, WDHD1, WDR11, WDR24, WDR5, WDR59, XPO1, XPO5, XRCC5, XRCC6, XRN1, XYLT2, YBX1, YBX2, YBX3, YES1, YKT6, YME1L1, YTHDC2, YTHDF1, YTHDF2, YTHDF3, YWHAE, YWHAG, YWHAZ, ZC3H15, ZC3H4, ZC3H7A, ZC3H7B, ZC3HAV1, ZCCHC3, ZDHHC5, ZFPL1, ZG16B, ZKSCAN1, ZNF598, ZNF638
Column: 44319_2026_936_MOESM3_ESM.xlsx-all_proteins-T_Gene_names

Genes (226): ABCE1, ABHD11, ACAA2, ACLY, ACOT9, ACSF3, AFG3L2, AGK, AIFM1, AKAP1, ALDH18A1, ALDOC, AP2M1, ATAD1, ATAD3A, ATP5F1A, ATP5F1B, ATP5F1C, ATP5PO, ATP6V1A, BAG5, BCKDK, BDH1, BRI3BP, BSG, C1QBP, CASQ1, CCDC51, CCT7, CDK1, CHCHD3, CKMT1A, CLIC1, CLPB, CLPX, CLU, COQ8A, COX11, COX4I1, COX5B, COX6B1, COX6C, COXFA4, CPT1A, CTSB, CYC1, DAP3, DARS2, DBT, DDX23, DDX28, DECR1, DHX30, DHX57, DIABLO, DNAJA1, DNAJA3, DNAJC19, DNM1L, DSP, DYNLL1, EARS2, ENDOG, FASN, FASTKD2, FASTKD4, FIBP, GM2A, GNL3L, GOLPH3, GRN, GRSF1, GSTP1, HADHA, HADHB, HARS2, HAX1, HCCS, HDHD5, HSD17B10, HSD17B4, HSP90AA1, HSP90AB1, HSPA5, HSPA9, HSPD1, HSPE1, HTRA2, IARS2, IDE, IDH2, ILF3, IMMT, KANK2, KARS1, LACTB, LDHA, LETM1, LONP1, LRPPRC, MARK2, MARS1, MCAT, MCCC1, MCCC2, MDH2, MICOS13, MICU2, MPO, MPP7, MRM1, MRM3, MRPL12, MRPL15, MRPL28, MRPL41, MRPL47, MRPS14, MRPS16, MRPS18B, MRPS22, MRPS23, MRPS25, MRPS26, MRPS28, MRPS31, MRPS34, MRPS35, MRPS5, MRPS9, MT-CO2, MTHFD1, MTPAP, MYCBP, MYH10, MYO1C, NDUFA13, NDUFA8, NDUFS2, NDUFS3, NIPSNAP1, NIPSNAP2, OPA1, OXA1L, PARL, PDF, PERP, PGAM5, PHB1, PHB2, PISD, PKM, POLRMT, PPP1CC, PPP2R1A, PRDX3, PRDX4, PRKCD, PRORP, PSAP, PTCD1, PTCD3, PTGES2, PTPMT1, PTRH2, PUF60, PYCR1, RAB35, RACK1, RAI1, RAI14, RANBP2, RARS1, RBFA, RIDA, RMDN3, RMND1, RPL10A, RPL35A, RPS14, SAMM50, SCO2, SECISBP2, SHMT2, SLC25A11, SLC25A13, SLC25A17, SLC25A22, SLC25A3, SLC25A4, SLC25A5, SLC25A6, SLC27A2, SLIRP, SOD1, SSBP1, STOM, SUCLG1, SYNE2, TFAM, TIMM13, TIMM23, TIMM50, TIMM8A, TOMM20, TOMM40, TOP1, TRAP1, TRMT10C, TRMT61B, TSFM, TUFM, TXN, UACA, UQCRC1, UQCRC2, UQCRH, URI1, USP30, UXS1, VDAC1, VDAC2, YES1, YKT6, YWHAE, YWHAZ
Column: 44319_2026_936_MOESM3_ESM.xlsx-mitochondrial_all-T_Gene_names

Genes (88): ABCD3, ABCE1, ABCF2, ACLY, AKAP1, ALDH3A2, AP2M1, ATAD3B, BRI3BP, BSG, CCT7, CNP, CPT1A, CSDE1, DAP3, DBT, DDX23, DHX30, DNAJA1, DNAJA3, DNM1L, FASTKD2, FIBP, GOLPH3, GRSF1, HADHA, HADHB, HERC2, HSD17B10, ILF3, IMMT, KANK2, KARS1, LRPPRC, MARK2, MARS1, MFF, MICOS13, MRM1, MRPL11, MRPL12, MRPL24, MRPL28, MRPL47, MRPL49, MRPL50, MRPL54, MRPS16, MRPS18B, MRPS22, MRPS23, MRPS25, MRPS27, MRPS31, MRPS34, MRPS7, MRPS9, MTPAP, NIPSNAP2, PAM16, POP7, PPP2R1A, PRKCD, PTCD3, PTPMT1, PTRH2, QARS1, RAB35, RANBP2, RARS1, SECISBP2, SLC25A11, SLC25A15, SLC25A29, SLC25A4, SLC27A2, SLIRP, SYNE2, TIMM21, TIMM50, TRMT10C, TSFM, UACA, UQCRC2, VRK2, YES1, YKT6, YME1L1
Column: 44319_2026_936_MOESM3_ESM.xlsx-Analysis-Unnamed_41

Paper: PMC13743786
